Paper: PMC6921171
Gene lists read by software from the paper's tables and supplementary files (Rummagene). Names were converted to human gene symbols, whatever the organism studied; row order is not kept.

Column: main.nxml--Formulation
Caption: that the TD release mechanism was dominated by matrix swelling and matrix erosion processes (**Table 4**)  Korsmeyer-Peppas semi-empirical model parametersK [% hrs−n]F1F2F3F4F5F6F7
Genes (5): F2 ATP5PF F7 F3 F5
